Gene lists read by software from the paper's tables and supplementary files (Rummagene). Names were converted to human gene symbols, whatever the organism studied; row order is not kept.

Genes (9): C12orf57, C9, C6, C5, C2, SUPT20H, C3, C4A, C7
Column: mmc1.docx-3-Caregivers_of_PIs

Paper: PMC12684765
